Gene lists read by software from the paper's tables and supplementary files (Rummagene). Names were converted to human gene symbols, whatever the organism studied; row order is not kept.

Genes (8): CD19, CD4, CD44, CD86, CD8A, NCR1, PTPRC, SELL
Column: KONI_A_2758451_SM1545.docx-1-Markers

Paper: PMC13761384
